Paper: PMC12278642 (part 3 of 3)
Gene lists read by software from the paper's tables and supplementary files (Rummagene). Names were converted to human gene symbols, whatever the organism studied; row order is not kept.

Column: 12964_2025_2361_MOESM3_ESM.xlsx-protein_DE_EVs_M14-Unnamed_23
Genes (571): A2M, AACS, AARS2, ABCB1, ABCC3, ABCC4, ABCF2, ABI1, ABLIM3, ACACA, ACAN, ACSL4, ACTR2, ACTR3, ADGRE2, ADGRE5, ADGRG1, AGPS, AGRN, AHNAK2, AK3, AKT2, ALDH16A1, AMER1, AMOTL1, ANAPC1, ANAPC10, ANAPC2, ANAPC4, ANAPC5, ANAPC7, ANGEL1, ANKRD13D, ANXA5, ANXA6, APC, APPL1, APPL2, ARF3, ARF4, ARFGAP1, ARID1B, ARMC9, ARPC1B, ARPC2, ASAH1, ATP11C, ATP2B4, ATP6AP1, ATP6V0D1, ATP9A, AZI2, B9D1, BACE2, BAG5, BAIAP2, BBS5, BCHE, BIN3, BLTP1, BMP1, BROX, BYSL, C5, CACYBP, CAMK4, CAPN7, CASK, CAV1, CAVIN1, CAVIN3, CC2D1A, CC2D1B, CCM2, CCZ1B, CD109, CD151, CD276, CD46, CD59, CD81, CD99L2, CDC16, CDC23, CDC26, CDC27, CDH19, CDK2, CDK5, CELSR2, CETN2, CFAP36, CFAP97, CFL2, CHD1, CHMP1A, CHMP1B, CHMP2A, CHMP2B, CHMP3, CHMP4A, CHMP4B, CHMP5, CHMP6, CHURC1, CIAO2B, CITED1, CLSTN1, CLTA, CLTC, CNNM3, COBLL1, COL18A1, COL4A2, COL6A1, COPS7A, CPNE1, CPSF1, CRISPLD1, CRYAB, CSK, CSNK1E, CST3, CTBP1, CTBP2, CTNNB1, CTSZ, CTTN, CTTNBP2NL, CUL7, CWC15, CXADR, CYFIP1, CYFIP2, DAG1, DBN1, DBNL, DCLK1, DDX19B, DDX31, DHX58, DIP2A, DIP2B, DIP2C, DNAJA1, DNAJA2, DNAJB2, DNAJB6, DNAJC7, DNASE1L1, DNM2, DOCK10, DOCK7, DPH1, DPH2, DTX3L, ECI2, EDNRB, EGLN1, EHD3, EIF3C, ELMO2, ELP6, EML2, ENTR1, EPN2, EPS15, EPS8, ETAA1, EVA1A, EVA1B, EVI5L, EXOC1, EXOC2, EXOC4, EXOC5, EXOC7, EXOC8, EXOSC10, EZH2, F11R, FAM234A, FANCD2, FAS, FASN, FASTKD2, FAT1, FGFBP2, FHL3, FKBP9, FLAD1, FLOT1, FLOT2, FLVCR1, FMN1, FN1, FRA10AC1, FTL, FUNDC2, GATAD2A, GDF15, GGA1, GGA3, GLE1, GLG1, GPR108, GPRC5A, GPRC5B, GPSM1, GRB10, GRB2, GTF2H4, H2AZ1, H2BC12, H2BC26, HAPLN1, HBB, HDAC2, HEATR1, HECTD1, HEG1, HERC4, HIF1AN, HIKESHI, HMCN1, HMGCS1, HROB, HSD17B12, HSD17B4, HSPA1A, HSPA2, HSPA8, HSPG2, IDI1, IFFO2, IGFBP2, IGSF3, IKBKG, IL16, IL1RAP, ILK, IPO4, IRF4, ISG15, IST1, ITGA5, ITGAV, ITGB4, ITGB5, ITGB8, JCHAIN, KCNAB2, KDM3B, KHNYN, KIF4A, L1CAM, LAMA1, LAMA4, LAMA5, LAMB1, LAMC1, LAMP2, LAMTOR3, LGALS3, LGALS3BP, LGALS8, LHFPL2, LIMA1, LONP2, LRP1, LRRC8A, LSAMP, LSS, LY75, M6PR, MACROH2A1, MAP3K6, MAP4K3, MAP4K4, MARCKS, MARVELD1, MBLAC2, MCM2, MCM3, MCM4, MCM6, MCM7, MED12, MED16, MGRN1, MICALL1, MINDY3, MINK1, MLF2, MME, MMP14, MMS19, MOCOS, MPDZ, MRPL1, MRPL46, MRPS6, MRTFA, MTA3, MYH10, MYH9, MYO10, MYO1D, MYO5A, MYOF, N4BP1, NAGK, NAT10, NCCRP1, NCKAP1, NCS1, NECTIN2, NEDD1, NEDD4L, NEO1, NEU3, NF2, NFIB, NGDN, NHERF1, NHERF2, NID1, NME4, NOG, NOSIP, NOTCH2, NRP2, NT5E, NUDT15, NVL, OARD1, OBSL1, ORC5, OSBPL1A, PACSIN2, PAF1, PALM2AKAP2, PALS1, PARP10, PARVA, PATL1, PCDHGA10, PCDHGC3, PDCD11, PDCD2, PDCD6, PDCD6IP, PDE8A, PEX5, PHLDB2, PIK3C2A, PIN1, PJA2, PKHD1L1, PKN1, PLCB3, PLCD1, PLEKHA5, PLEKHO2, PLPP1, PLSCR1, PLSCR3, PLTP, PLXNC1, PMEL, POC1A, POLD2, POLDIP2, POLR2B, POLR2L, PPFIBP2, PPID, PRNP, PRUNE2, PSMD9, PTPA, PTPRJ, PTPRK, PTTG1IP, PUM3, PYGL, QRICH1, QSOX2, RAB11A, RAB12, RAB1A, RAB22A, RAB2A, RAB31, RAB32, RAB38, RAB3GAP2, RAB5A, RAB5B, RAB7A, RAB9A, RABGAP1L, RAMAC, RAP2A, RAP2B, RDX, RELA, RELCH, RHEB, RHOF, RHOT2, RIN3, RIOK1, RNF114, RNF20, RNF216, RNF31, ROR1, RPAP2, RPL22L1, RRAS, RSF1, RTN4RL2, RUVBL1, RUVBL2, SAP130, SCAMP3, SCARB1, SCP2, SCPEP1, SCYL1, SDCBP, SEC16A, SERINC1, SERINC3, SERPINE2, SF3A3, SH3GL1, SHISA2, SIRPA, SLC12A2, SLC16A6, SLC19A1, SLC19A2, SLC1A2, SLC1A4, SLC1A5, SLC30A1, SLC38A1, SLC39A1, SLC39A10, SLC39A6, SLC3A2, SLC44A1, SLC5A3, SLC7A1, SLC7A5, SLC7A6, SMARCA2, SMYD2, SMYD3, SNAP23, SNAP29, SNCA, SNX17, SNX33, SNX9, SPARC, SPR, SRSF11, SSU72, ST13, STAMBP, STAT2, STEAP3, STON1, STX10, STXBP6, SYMPK, SYNM, TAOK3, TBC1D7, TBK1, TBL3, TDRD3, TELO2, TENM3, TFB1M, TFRC, THYN1, TIMM44, TIMP3, TMBIM1, TMEM179B, TNIK, TNPO1, TNRC6B, TOLLIP, TOM1, TOM1L2, TOMM34, TOP1, TRAFD1, TRAPPC13, TRAPPC2L, TRAPPC3, TRAPPC5, TRAPPC9, TRIM22, TRIM26, TRIM32, TSG101, TSPAN3, TSPAN4, TSPAN6, TTC28, TTYH3, TUBG1, TUBGCP2, TUBGCP3, TUBGCP4, TUBGCP5, TUFM, TYK2, TYSND1, UBL5, UFL1, ULK3, UNC45A, URGCP, USP34, USP8, UTP18, UTP6, UTRN, UXS1, VAMP3, VAMP8, VPS25, VPS26A, VPS28, VPS29, VPS33B, VPS35, VPS36, VPS37B, VPS37C, VPS4A, VPS4B, VSNL1, VTA1, WASF2, WASHC2A, WASHC2C, WASHC3, WASHC4, WASHC5, WASL, WDR33, WDR74, WDR91, XRCC1, YKT6, YRDC, YTHDF2, ZC3H13, ZDBF2, ZFP91, ZFYVE19, ZNHIT2, ZZEF1
